Paper: PMC12767418
Gene lists read by software from the paper's tables and supplementary files (Rummagene). Names were converted to human gene symbols, whatever the organism studied; row order is not kept.

Column: MI-2025-2808908-s001.docx-3-Target
Genes (23): SLC8A1, SOAT1, ACP1, EGLN1, C5AR1, TLR8, CCR1, FPR2, NAMPT, TLR2, MAP3K5, PTGS2, SELL, TLR4, PKN2, TLR1, OGFRL1, PRKCD, ABCG2, SLC7A5, LPAR2, RAF1, ELF4

Column: MI-2025-2808908-s001.docx-3-Target_1
Genes (23): NLRP3, IGF2R, ASAH1, CASP1, NDUFAF3, RPS6KA5, TBXAS1, MAP3K3, CXCR1, ALDH5A1, MPEG1, PDK3, LRRK2, LYN, FFAR2, ITM2B, PTPN12, CXCR2, PTAFR, CTSS, MAP3K8, HCK, CASP4

Column: MI-2025-2808908-s001.docx-5-Target
Genes (5): CXCR2, ACP1, PTAFR, NDUFAF3, HCK
